Paper: PMC6626963
Gene lists read by software from the paper's tables and supplementary files (Rummagene). Names were converted to human gene symbols, whatever the organism studied; row order is not kept.

Column: JDI-10-951-s001.docx-0-Genes
Caption: was normalized to Gapdh for each sample. All primer pairs are listed in Table **S1**  Table S1 Primers and conditions for quantitative reverse transcription polymerase chain reaction. Table S2 All differentially expressed genes of GSE15653 identified by GEO2R. Table S3 Predicted transcription factor with normalized enrichment score >5. Table S4 Genes in different modules identified by weighted gene correlation network analysis  Click here for additional data file
Genes (6): UBE2M, P2RY11, ANAPC13, GPER1, UBE2N, TRIM36

Column: JDI-10-951-s001.docx-1-Gene_symbol
Genes (735): BICD2, CCDC85B, MAGEL2, TRPC3, EZR, SLITRK3, CD200, ABCA1, LSAMP, GPER1, NDST3, FAM149B1, SEMA3B, CACNG2, SVIL, TRO, CRK, MMP24, TLX3, MYOZ2, STXBP5L, OR2W1, ITGA9, IL12RB2, SLC25A30, SIM2, SYT1, RASA2, ADAM22, RAD52, PILRA, PKN2, MUC6, PAGE4, E2F5, LTC4S, MYF6, INPP4B, SARDH, VPS53, RAB40AL, NCOA2, CCL13, HRH1, ARF6, BCLAF1, AP4S1, WNT3, CHD1L, SERPINB13, CDKN1A, HIC2, SNX17, USP29, CELA3A, NDUFAF5, NMT2, RGS14, OR2J2, CYP27B1, DEGS1, TIAL1, TCTN2, LAMP5, CEP57, RORB, MAPK8IP1, PDGFB, CALB1, GDF2, DTNA, MRPL4, TRPM1, CDH6, CAPN10, TBL1Y, SMAD5, ST8SIA3, PSG7, CASP2, ABI3BP, KITLG, GDF10, DDX60, TFAP2B, SLC25A31, SMURF1, GABRA2, CSHL1, SIX2, PLP1, HBB, RUFY3, FGF12, KCNK12, PPP1R17, TRAPPC10, MAPT, DDX24, CWH43, DUSP3, AKAP10, LRRC8B, BMP5, SNX19, RYR1, MGAT3, CHST3, ZNF609, HUS1, SERPINI2, YIPF4, SCD, CLCA2, OPA1, GLCE, TPR, CDK11A, SH3GLB2, DBR1, NAP1L2, RREB1, TDRD3, PTPRO, NR6A1, IL15, CRIPTO3, CYP2B6, KLHL1, KLHL22, ZNF154, GALNT10, SLC7A8, AREG, ZNF571, CYBB, RCAN2, SLCO4C1, GTSE1, COL4A3, KDM4D, SOX5, BCAS4, DCAF13, NPAT, MBD3, DMP1, KLHL11, GREB1, RPS6KA6, SV2C, FGF20, CCDC177, INSL3, AKIP1, ITGB1, AR, NOS2, POGLUT2, WHRN, GABRG3, TDP1, PCNX4, GOLIM4, IBTK, CENPF, ZFX, AP3D1, MYH14, SRSF1, SGCD, TRIM17, RCBTB1, EXOSC7, GPR88, SPEN, TSHR, SLC4A10, SKIL, FUT9, PCDH11Y, AURKA, PRR14, ATXN3L, CORO2B, PPP3R1, SLC38A6, COX15, NEBL, COL8A1, CHRNA9, SLCO1A2, PCNX2, SZRD1, EDDM3A, KCNAB1, CCL7, ANGPTL7, MAGEA2B, HDGFL3, RNF24, NTRK2, WDHD1, RPL37A, ILRUN, PLCB1, RIPPLY3, AP4E1, KRT6A, PIP4K2A, RASGRP2, MELK, AQP4, SLC25A14, MC2R, CMA1, SLC5A3, COL9A3, PSG9, FOXE1, DNAH9, AGFG1, FAM174B, PPP1R3D, IGF2BP3, CDHR5, AGTR2, TBCEL, GAB1, SOX2, AFF1, SHISAL1, GAGE1, PSD3, BRDT, SRC, RELA, TRIM49C, PGRMC1, METTL4, PFDN6, NAA16, ZNF764, RPS6KB1, NMB, TRIM2, PRSS21, EPHA3, WNT1, ATP8A1, UBE2N, CDH19, FCGR1A, GPLD1, PCDHA2, TMEM267, TMEM255A, TEDC2, BMP1, CCND2, ANGEL2, ZMYM2, PPM1A, H2AP, PIK3R3, PDGFA, MLF1, POT1, PKNOX2, COPS8, DHRS3, ARPP21, YAP1, SOS2, ZSCAN31, WDR48, NUP54, ZNF385D, SLC18A1, CHML, FLT3LG, SAP30, ARPC4, THSD7A, USP53, TNFAIP6, SLC35E2B, GRM8, PAX1, SERINC2, RPGRIP1L, PNOC, L1TD1, ARHGAP12, MUC7, TLK2, LEF1, PDE4DIP, GUCY2C, DCLK1, CCNE2, ANK2, EIF3M, ADGRE2, MLLT11, NPEPPS, NUMA1, GYPA, TUBB1, CD52, ZKSCAN7, ZNF674, TFPI2, ELOA2, CYP4B1, CLSPN, VCX2, SYT2, FAP, BTRC, GIP, SLC35F5, RNASE1, MYOT, PPP2R5C, SPICE1, PCYT1B, ELK4, DHRS12, STAT3, ARL15, BRD3OS, ANKRD36B, PRUNE2, LRRC31, CDC5L, TRIM58, CACNA1C, RYK, HBA2, TAT, CDH11, AHNAK2, CCN4, DZIP1, NPR2, PTPN20, PDPN, TTLL5, WDR1, NIPAL3, BLZF1, SPAG11A, CHI3L1, KLF13, ICMT, KIF20B, CIITA, PCSK5, STATH, UGCG, FZD10, INPP5B, AIMP1, MOG, CA12, ARHGDIA, STMN1, CDH1, SMC3, PHF2, RAB7A, SPC25, VAV3, ELAVL4, B4GALT6, PGK2, TMEM94, TSGA10, JUND, MME, ZKSCAN8, AGO4, PLCH1, UBE2M, GP5, SEZ6L, CARF, NTRK3, ESM1, ADAM23, HTATIP2, ATG13, NAIP, VAC14, MCAM, EIF4E, PGAP1, TMPRSS5, SLC6A14, NEDD4L, TFG, ALK, PHACTR1, STK39, MGAT4C, TFPI, GRIN2C, EMC3, ASPM, GCNT2, NLGN4X, LTBP4, ADGRL3, TACSTD2, PFKL, ULK1, CYP2C19, UBASH3A, KCTD12, TARP, SMPD1, PLEKHM1, ARHGAP6, ENPP3, ZFPL1, PLAC1, SNAI1, SLC24A1, NADK, EMILIN1, RAB6D, GDAP1L1, PPIG, ZPBP, ABCD2, EEA1, CYLC2, ARSJ, MED14, MAPK8, PDLIM5, SEMA3A, MFSD12, ADAMTS20, GPR22, PTBP3, KIZ, BEND5, HGF, CDKAL1, RBM34, AIM2, SGCG, IL25, KCNA4, PTPN22, SPATA31C2, NF2, ANAPC13, FARSA, PHOX2B, NCR2, CEACAM8, SCUBE3, CACNA1H, APC, TIMM44, NADSYN1, RABGAP1L, SNRNP200, TMEM143, ZNF446, NIPBL, TRPM3, ADCY10, MPO, CNOT4, MIS18BP1, SUN1, DUSP1, PPARA, GRHL2, OLIG2, RGS7, H2BC3, UBE4B, FBN2, EDNRA, SIRT5, RBM12, TULP1, DACT1, NEK4, DLGAP5, CCL23, COL10A1, ADISSP, GHSR, KDM5B, BIRC5, PSIP1, PPP1R3A, TOPORS, PTPRC, NFIB, MNDA, PHC3, GABBR2, SNCA, SLC4A5, COL2A1, ANAPC10, SLC22A7, ITSN2, RABL3, CLGN, KNOP1, CAMKK2, KLK3, RMI1, SSX1, FASN, DIO2, PHTF1, GART, SMIM8, ANKRD12, HS2ST1, CYLD, PAX8, RGS17, SSPN, RORA, ITGB6, ENAH, PHF3, ANXA13, SPATA31A5, SH3BP2, PFKFB3, P2RY11, HTR2C, SLC6A2, ZNF426, SH2D1A, BUB1, NOX4, LRRC40, ARMC8, GRM3, SLC7A2, ARHGAP10, DEFA5, TNMD, DNAJC16, CCNL2, PPIA, KIAA0319L, CXCL11, WASL, SULF1, ABCB8, AP5Z1, BICD1, PSME4, LRP2BP, FLT1, RERE, HLA-G, PKD1, GUCY1B1, DCLK2, STAMBPL1, PLEC, AP3M2, CTXND1, KIR3DL1, MXD4, FASTK, TIPRL, BMP8A, PLCL2, VGLL1, FBXL15, CST5, SFI1, VRK1, CDY1, VPS16, DYRK2, CLTC, SMN2, PCLO, SORT1, EIF3F, WAPL, RADX, PMP2, SCAMP1, ZNF132, MAF, TFAP2A, UTP25, PDE1C, PTK2B, PRIM1, HCRTR1, CDKN2C, ID4, EIF5B, SRPX2, ARHGAP11A, CDK13, ZFY, IFT74, VPS37B, PTEN, TNFRSF9, DTX3, HDAC6, LPCAT3, DICER1, IL36G, GJB3, CLEC2D, ZC3H12A, MLLT3, HTR3B, HMGN5, SYN3, ZNF492, FZD3, INTS12, FAM89B, INTS7, ARL4C, SLC2A3, HTR2A, SPINK1, ATP1A2, NOAZFP, TRIM36, NXF3, COIL, SLC28A2, GNAL, NEFL, TRIM33, OGG1, SSX2IP, POLR2A, NANOG, STX1A, TRMU, PREX2, CD24, SFRP4, GJA9, BRAP, CEACAM6, NPTX1, ANGPT1, TIMM17A, HSF2, PHLDB1, ANKRD11, CPT1A, CYP2A13, DCUN1D4, MAPK8IP3, PPP2R3A, CCR3, CLDN3, SEC24D, DAZ4, PRMT2, SNRPE, RARS2, XIAP, TMF1, FABP7, METTL3, CAVIN3, PI4KB, ADAM12, TEAD1, MARCKS, XPNPEP2, SERPINB4, GRSF1, TSHZ2, UPK1A, NMNAT2, MBNL3, CPT2, ZNHIT2, CCNO, ABRAXAS2, SIRT4, UCP3, MTF2, USP36, ALDOA, MSX1, PEX16, SEPTIN4, MS4A3, HBD, USP1, CRIPT, RS1, CAMK4, INS, SVEP1, ACACA, MAST4, TAF4B, RNF126, ICOSLG, CSNK1G1, SLC16A7, TTC12, SACS, EIF2AK1, IL17RC, EFNA4, TAF5, SENP3, ZNF654, BCL11A, GRIK2, FRK, YES1, ATP6V0E1

Column: JDI-10-951-s001.docx-2-Transcription_factor
Genes (18): RUNX1, CEBPE, IRX6, ZNF26, SIX6, VENTX, STAT5A, NFATC3, SIX1, GATA1, GATA2, BCL3, PBX1, ESR1, ATF1, JUN, E2F6, BDP1
